Paper: PMC3755880
Source: Rummagene, which extracts columns of genes from supplementary tables. Genes are given as human symbols even where the study used another organism, and not in the table's order.

Column: v1.xml-Table_2-Peptide_name
Genes (9): BRAF, KRAS, LZTR1, NRAS, PTPN11, RAF1, RIT1, SOS1, SOS2
